Source: Rummagene, which extracts columns of genes from supplementary tables. Genes are given as human symbols even where the study used another organism, and not in the table's order.

Genes (793): ABCC3 ACAA2 ACTG1 ADGB ADH5 AGTPBP1 AIF1 AKNA AKR1B1 ALDOA ALKBH7 ANAPC11 ANKRD13D ANP32B AP1S2 AP2S1 APEX1 APLP2 APOBR APPL1 APRT ARF5 ARGLU1 ARHGAP18 ARHGAP45 ARHGEF40 ARL6IP5 ARLN ARPC2 ARPC3 ARPC5 ARRB2 ATG16L2 ATG3 ATP2A3 ATP5F1A ATP5F1B ATP5F1C ATP5F1D ATP5F1E ATP5MC1 ATP5MC2 ATP5MC3 ATP5ME ATP5MJ ATP5PB ATP5PF ATP5PO ATP6V0A1 ATP6V0B ATP6V1F ATP6V1G1 ATRAID AURKAIP1 B2M BAG1 BANF1 BAX BAZ2B BBLN BCKDK BEX4 BID BLOC1S1 BLOC1S2 BLVRA BLVRB BOLA2-SMG1P6 BPI BRK1 BTBD1 BTF3 BTN3A2 BZW1 C11orf21 C19orf53 C1QBP CALHM2 CALHM6 CALM1 CALM3 CALR CCDC25 CCDC85B CCL3 CCNI CCNL1 CCT5 CCT6A CCT8 CD300A CD300C CD48 CD63 CD68 CD81 CD99 CDA CDC42EP3 CDC42SE1 CDK11A CENPX CES1 CFD CHCHD10 CHCHD2 CHCHD5 CHD3 CHKB CHLSN CHMP2A CHORDC1 CIAO2B CIB1 CIRBP CKAP4 CLEC11A CLEC4E CLEC4G CLIC1 CLK1 CLK4 CLTA CLTB CNBP COA4 COPE COPS9 COX16 COX4I1 COX5A COX5B COX6A1 COX7A2 COXFA4 CPEB4 CR1 CREB5 CRISPLD2 CSF3R CST3 CTNNB1 CTSH CYBA CYC1 CYP1B1 CYP4F3 DAZAP2 DBI DCTN3 DDT DDX17 DDX3Y DDX5 DGCR6L DGKZ DGUOK DIP2A DNAJA1 DNAJB1 DNASE1 DNMT1 DNPH1 DRAP1 DUSP23 DUSP6 DUT ECHS1 ECI1 EEF1A1 EEF1B2 EEF1D EEF1E1 EFHD2 EID1 EIF1 EIF1AY EIF3E EIF3F EIF3G EIF3H EIF3I EIF3K EIF3L EIF4A1 EIF4A2 EIF4EBP1 ELANE ERH ERICH1 ERP29 ESD ETFA ETFB ETHE1 EWSR1 FABP5 FAU FBP1 FBXL5 FCAR FCER1G FCGR1A FCGRT FCN1 FGR FIBP FIS1 FMNL1 FOS FOSB FTH1 FTL FUNDC2 FUOM FXYD5 GAA GABARAP GABARAPL2 GADD45GIP1 GALK1 GAPDH GBP1 GCHFR GLRX5 GLTP GNB2 GNG5 GPX1 GPX4 GRHPR GSE1 GSTK1 GSTO1 GSTP1 GTF3A GTF3C6 GUK1 GYPC H1-0 H2AZ1 H3-3A H3-3B HADHA HAL HBB HDDC2 HIGD2A HIKESHI HINT1 HINT2 HLA-C HLA-DMA HLA-DPA1 HLA-DPB1 HLA-DQA1 HLA-DQA2 HLA-DQB1 HLA-DRA HLA-DRB1 HLA-DRB5 HLA-F HMGB2 HNRNPA1 HNRNPAB HNRNPH1 HNRNPL HNRNPU HPRT1 HSP90AA1 HSPA1A HSPA1B HSPBAP1 HSPH1 IAH1 ICAM2 ICAM4 IER2 IFI30 IFI35 IFITM3 IFT57 IGSF6 IL13RA1 IL17RA ILF2 IRS2 ISCU ISOC2 ITGA4 ITGAM ITGB2 ITGB3BP ITM2B ITPA IVNS1ABP JAK3 JAML JPT1 JUND KCNE1 KDM6B KHDRBS1 KLF6 KRAS KRT10 LACTB LAMTOR1 LAMTOR2 LCP1 LDHA LDHB LENG8 LGALS2 LGALS3 LILRA5 LILRB3 LILRB4 LITAF LRCH3 LRPAP1 LRRK2 LSP1 LTAP1 LY6E LYPLA1 LYZ MANBA MAP2K3 MAP4K4 MARCO MBNL1 MCL1 MDH2 MDM4 MEGF9 METTL26 MGRN1 MGST3 MICOS13 MIF4GD MNDA MOSPD2 MPEG1 MPO MRPL11 MRPL12 MRPL14 MRPL15 MRPL20 MRPL21 MRPL3 MRPL43 MRPL54 MRPS12 MRPS15 MSRB2 MT-ATP6 MT-ATP8 MT-CO1 MT-CO2 MT-CO3 MT-CYB MT-ND1 MT-ND2 MT-ND3 MT-ND4 MT-ND4L MTARC1 MTCH2 MTDH MTPN MYADM MYDGF MYH9 MYL12A MYL12B MYL6 MYO1F MZT2A N4BP2L2 NAA10 NAA20 NACA NADK NAGK NAMPT NANS NAP1L1 NBEAL1 NBPF12 NBPF19 NDUFA1 NDUFA12 NDUFA13 NDUFA3 NDUFA6 NDUFA7 NDUFAB1 NDUFAF3 NDUFB1 NDUFB10 NDUFB11 NDUFB5 NDUFB8 NDUFC2 NDUFS7 NDUFS8 NEDD8 NENF NFAM1 NHP2 NICOL1 NIFK NKG7 NKTR NLRP12 NME1 NPC2 NPEPPS NPIPB4 NPM1 NR4A2 NSA2 NT5C NUCKS1 NUCLEOLIN NUDT1 NUDT22 NUTF2 OAZ1 OGT OLA1 OSBPL8 OSCAR OST4 OSTC PABPC1 PABPN1 PADI2 PADI4 PARK7 PARP1 PCBP2 PCMT1 PCNX1 PDAP1 PDCD6 PDE4D PDIA6 PEA15 PEBP1 PET100 PFDN5 PFN1 PGAM1 PGD PGLS PHB1 PHIP PHPT1 PIH1D1 PIM3 PIN1 PLAAT3 PLAAT4 PLAC8 PLEC PLEKHG3 PNISR PNRC1 POLD4 POLR2J POLR2L POMP PPA1 PPIA PPIB PPM1G PPP1CC PPP1R14B PPP6R2 PPT1 PRAM1 PRDX1 PRDX4 PRDX5 PRDX6 PRELID1 PRKDC PSMA2 PSMA3 PSMA6 PSMA7 PSMB1 PSMB2 PSMB3 PSMB5 PSMB6 PSMB8 PSMB9 PSMD7 PSMD8 PSME1 PSME2 PSMG2 PTK2B PTMA PYCARD PYGL PYURF RAB11FIP1 RAB27A RAB2A RAB32 RAB34 RAB5C RABAC1 RAC1 RACK1 RAD23A RAN RANBP1 RAP1A RASSF3 RBM3 RBM39 RBX1 RC3H1 REEP5 RER1 REX1BD RGS10 RGS18 RGS2 RHOA RNASE2 RNASE6 RNASEH2C RNASET2 RNF145 RNF24 RNF7 RNH1 ROMO1 RPL10 RPL10A RPL11 RPL12 RPL13 RPL13A RPL14 RPL15 RPL18 RPL18A RPL19 RPL21 RPL23 RPL23A RPL24 RPL26 RPL27A RPL28 RPL29 RPL3 RPL30 RPL31 RPL32 RPL34 RPL36 RPL36A RPL36AL RPL37 RPL37A RPL38 RPL39 RPL41 RPL5 RPL6 RPL7 RPL7A RPL8 RPL9 RPLP0 RPS10 RPS11 RPS12 RPS13 RPS14 RPS15 RPS15A RPS16 RPS18 RPS19 RPS19BP1 RPS2 RPS20 RPS21 RPS23 RPS24 RPS25 RPS26 RPS27 RPS27A RPS28 RPS29 RPS3 RPS3A RPS4X RPS4Y1 RPS5 RPS6 RPS7 RPS8 RPS9 RPSA RRAS RRP7A RSRC2 RSRP1 RTCB RTN3 RTN4 RTRAF RWDD1 S100A10 S100A12 S100A6 S100A8 S100A9 SAP18 SCP2 SDF2L1 SDHD SEC11A SEC11C SEC61B SELENOH SELENOO SELENOW SELL SELPLG SEPTIN1 SEPTIN7 SERBP1 SERP1 SERPINB1 SERPINB10 SERPINB9 SF3B5 SH3BGRL SH3BGRL3 SHTN1 SIGLEC14 SIVA1 SKP1 SLC11A1 SLC12A7 SLC16A3 SLC24A4 SLC25A3 SLC25A5 SLC25A6 SLC40A1 SLC6A6 SLIRP SMCO4 SMDT1 SMG1 SMIM19 SNF8 SNRNP25 SNRNP70 SNRPB SNRPD1 SNX10 SNX2 SNX6 SPCS1 SPIDR SQOR SRA1 SRFBP1 SRI SRM SRP72 SRP9 SRSF9 SSB SSR2 SSR4 ST14 STING1 STK17B STK38 STRAP STX7 STXBP2 SUCLG1 SULT1A1 SUMO1 SUMO2 SUPT4H1 SURF1 SVIL SYNE1 TAF10 TAF9 TAGLN2 TESC TIMM10 TIMM13 TIMP1 TLE4 TLE5 TMA7 TMBIM4 TMEM123 TMEM126A TMEM141 TMEM147 TMEM14B TMEM14C TMEM150B TMEM160 TMEM179B TMEM59 TMSB10 TMSB4X TMTC2 TNFAIP6 TNFSF10 TNRC6B TOMM20 TOR2A TPI1 TPM4 TPT1 TRA2A TRA2B TRIB1 TRMT112 TSPO TTC14 TTC39C TUFM TXN2 TXNIP TXNL4A TYMP TYROBP TYW3 TZMP1 UBA52 UBC UBE2D1 UBE2D2 UBE2J1 UBE2L6 UBL5 UBXN1 UCP2 UFC1 ULK1 UPF2 UQCR11 UQCRB UQCRFS1 UQCRH USP15 UTP23 UXT VAMP8 VDAC2 VDAC3 VIM VPS28 VPS29 VSTM1 WARS1 WDR83OS WSB1 XRCC5 XRN2 YBX1 YWHAB ZBTB7A ZFAND2A ZFAND5 ZNF207 ZNF706 ZNRD2 ZRANB2
Column: 41556_2025_1639_MOESM4_ESM.xlsx-DEGs_ChronicMI_vs_Ctrl_Monoc-gene

Genes (446): ABCA1 ABCB1 ABCC1 ABHD8 ABI3 ACBD4 ADAM8 ADAMTS14 ADAP1 ADCY6 ADD1 ADD3 ADGRG1 ADK AFDN AGPAT3 AIG1 AK4 ALDH2 ALOX12 APBA2 APLP2 APOBEC3F APOL1 APOL3 AQP1 AQP3 ARAP1 ARAP3 ARHGAP12 ARHGAP30 ARHGEF12 ARID5B ARL8A ARMC5 ARMCX1 ARRB1 ARRB2 ASB1 ASB2 ASS1 ATG16L2 ATP10A ATP2B4 ATP8A1 AVP B3GNT8 B4GALT6 BACE2 BEND4 BHLHE40 BIN1 BLOC1S3 BMP2K BPNT2 C11orf21 C1QTNF4 CAB39 CALCRL CAMKK1 CASP9 CCN3 CD180 CD244 CD300A CD300LB CD38 CD44 CD69 CD93 CDH23 CDH24 CDK13 CDK14 CDKN2D CERK CERKL CFP CHST15 CLDN10 CLEC5A CLSTN1 CLU COL24A1 COL5A1 CPNE2 CRPPA CSRP2 CST7 CTSD CYB561 CYBA CYP1A1 CYP26B1 CYP51A1 CYRIA CYTH3 CYTL1 DAG1 DAPK2 DCTN4 DENND2D DENND6B DNAJC4 DNM1 DOK2 DPEP2 DPYSL2 DUSP10 DUSP3 DUSP4 DVL3 DYNLT5 EHBP1L1 EHD3 EID2 EIF1B EIF4E3 EIF4EBP1 ELF4 ELN EMP1 ENG EPDR1 EPHB4 ERGIC1 ERLN EVI2B EXD3 F12 F2R FAM117A FAM124B FAM89B FBP1 FCER1A FGR FKBP11 FRAS1 FUT7 FZD7 GALM GALNT10 GATA3 GBP1 GBP4 GCSAML GJA4 GMPR GNPNAT1 GP1BA GPR132 GPR146 GPR162 GPR183 GPR35 GPR68 GPT2 GPX1 GSK3A GSN GUSB H1-0 H1-10 HACD1 HEATR6 HEMGN HES1 HEXD HGF HIC1 HIPK2 HIVEP3 HLX HNRNPLL HOPX HOXA9 HOXB2 HPGD HPGDS HTT ICAM1 ICOS IFI6 IFIT3 IGFBP6 IL12RB1 IL15RA IL18R1 IL6R INPPL1 IRF1 IRF2BP2 IRGM ISYNA1 ITGA4 ITGA5 ITGAX ITGB7 ITPRIPL2 JAML JCHAIN KANSL3 KIAA0513 KLHL21 KLHL24 KRT8 LACC1 LAIR1 LAMP1 LBR LCK LEMD2 LEMD3 LGALS3BP LILRB3 LINGO3 LKAAEAR1 LMNA LMNB2 LPCAT1 LPXN LRP5 LRRC25 LRRC75B LTC4S LYN MAN1A1 MAP7D1 MARK2 MBOAT7 MET MFSD2A MGAT4B MICALL1 MILR1 MKNK2 MLXIP MMP28 MPZL2 MROH8 MTURN MVP MXD4 MYADM MZB1 NCOA7 NECTIN1 NECTIN2 NF1 NHERF1 NHSL2 NMUR1 NOTCH1 NPTX1 NPW NR1H3 NRIP3 OAF ORAI3 OSM P3H3 PACS1 PALLD PAQR4 PAQR5 PARP10 PARP12 PARP14 PBX1 PCOLCE PCTP PEAK3 PELI3 PGBD4 PGLYRP2 PIK3CG PITPNM1 PKD2 PKN1 PLAAT4 PLAG1 PLCB2 PLCH1 PLCL2 PLD4 PLEK PLEKHH3 PLEKHO1 PLP2 PLXNA1 PLXNB2 PLXND1 PRF1 PRSS2 PRSS23 PSMB10 PSME2 PSTPIP1 PTGER4 PTGIR PTGS2 PTMS PTP4A3 QPRT RAB27B RAB31 RAB37 RAB6B RAI1 RASGEF1A RBAK RCBTB2 REC8 RELB REN RENBP RFX2 RHEX RHOBTB3 RIN3 RIPOR2 RNF122 ROBO4 RSAD2 RTN2 RTN4RL1 RTP4 RUNX3 S100A4 S100A9 S100B SALL4 SAT1 SATB1 SBF1 SCD5 SCUBE1 SELL SELPLG SEMA4A SEMA6B SERPING1 SGSM2 SH3BP5 SH3RF3 SIAH3 SIGIRR SIGLEC10 SIGLEC6 SIK3 SIPA1 SLC12A4 SLC24A1 SLC25A35 SLC2A5 SLC37A1 SLC40A1 SLC44A1 SLC66A2 SLCO4A1 SMAD3 SMIM24 SMIM3 SMOX SNX20 SOCS3 SORT1 SPARC SPECC1 SPINK2 SPNS3 SPRY1 SREBF1 SSBP4 ST3GAL2 SUN2 SUOX SV2A SYNE3 SYNGR1 SYNJ2 SYT2 TAPBPL TARS3 TBC1D10B TBC1D2 TBKBP1 TCEAL3 TENT5C TESK1 TFEB TGM5 TIE1 TIMP3 TM4SF1 TMC6 TMEM200A TMEM52 TNFRSF12A TNFSF10 TNFSF13 TNK2 TOP2B TRABD TRAF3IP3 TRAPPC10 TREML2 TRIB1 TRIM16 TRIP6 TSC22D3 TSPO TTC9 TTYH3 TUBA4A UBA7 UBASH3B UMODL1 UPP1 USP24 VAMP5 VAT1 VAV2 VIM VOPP1 VSIG10L VSIR WARS1 WSB2 XYLT1 ZBTB45 ZBTB7A ZCCHC18 ZCCHC24 ZFP36L2 ZG16B ZMIZ1 ZNF239 ZNF311 ZNF516 ZNF579 ZNF595 ZNF598 ZNF768 ZNF775
Column: 41556_2025_1639_MOESM10_ESM.xlsx-DEGs_healthy_4-oxo_vs_Ctrl_HSPC-Gene

Genes (185): ABCA1 ABCB1 ADD3 ALOX12 ANAPC11 APLP2 APOL3 ARHGAP30 ARID5B ARMH4 ARRB1 ASB1 ASB2 ASS1 BBS7 BCL11A BHLHE40 C11orf21 CD244 CD300A CD300LB CD38 CD58 CD93 CDKN2D CFP CHIC2 CLU CNN3 COL24A1 CSRP1 CSRP2 CYBA DCTN4 DENND6B DNAJC4 DNMT3B DOK2 DUSP10 DUSP3 DUSP4 EHHADH ELN EMP1 ENDOD1 ENG EPDR1 ERLN ETS2 EVI2B EXOSC4 F2R FAM117A FAM124B FCER1A FERMT3 FGR FLI1 FUT7 GALM GBP4 GCSAML GNPDA1 GPR132 GPR68 GPT2 GPX1 HACD1 HACL1 HEMGN HIC1 HMGA2 HNRNPA0 HNRNPLL HOPX HOXA9 HPGDS ICAM1 ICOS IFI6 IL12RB1 IL15RA IRF1 ISYNA1 ITGA4 ITGA5 ITGB7 ITPR3 JAML LACC1 LAIR1 LBR LGALS3BP LMNA MALT1 MAN1A1 ME1 MPZL3 MYADM NHERF1 NPW NR1H3 OSM OTULINL PALLD PEAR1 PHIP PKIG PLAAT4 PLAU PLEK PLXNB2 PLXND1 PROM1 PRSS2 PRSS23 PSAP PSMB10 PSMB8 PSME1 PSME2 RAB27B RAB31 RAB37 RAP1B RASGEF1A RASIP1 REN RHPN1 RSAD2 RTP4 SATB1 SCUBE1 SEMA4A SERAC1 SERPINH1 SH3BP5 SIAH3 SIGIRR SIPA1 SLC12A4 SLC16A14 SLC2A3 SLC2A5 SLC39A7 SMAD3 SMIM24 SMIM3 SOCS3 SPARC SPECC1 SPNS3 SRD5A3 SUOX SUSD1 TBC1D2 TENT5C TGM5 TIMP3 TMCO6 TMEM217 TNFRSF14 TNFRSF1A TNFSF13 TOX TREML2 TRIP6 TUBA4A TUBD1 TXNDC11 UBA7 UBASH3B UPP1 USP46 VAMP5 VAT1 VIM VSIR WARS1 XBP1 XYLT1 ZAP70 ZCCHC24 ZNF239 ZNF768
Column: 41556_2025_1639_MOESM10_ESM.xlsx-DEGs_MI_4-oxo_vs_MI_Ctrl_HSPCs-Gene

Genes (667): AASS ABCA1 ABCB1 ABCB4 ABCC1 ABCD1 ABHD2 ABHD8 ABI3 ACAP1 ACP6 ACSL3 ACSL4 ADAM8 ADAMTS14 ADCY6 ADD1 ADD3 ADGRG1 ADGRG5 ADK AGO1 AGPAT4 AIG1 AK4 AKAP19 AKAP7 ALDH1A1 ALDH2 ALDH3B1 ALOX12 ANKFY1 ANKLE1 APBA2 APLP2 APOBEC3F APOBEC3G APOL1 APOL3 AQP1 AQP3 ARAP1 ARHGAP12 ARHGAP21 ARHGAP27 ARHGAP30 ARHGEF12 ARID5B ARRB1 ARRB2 ASB1 ASB2 ASMTL ASS1 ATG16L2 ATP10A ATP2B4 ATP5MC1 ATP8A1 ATP9A AVP AVPI1 B3GNT8 B4GALT6 B4GAT1 BACH1 BAHCC1 BCL11A BCL2A1 BDH1 BEND4 BEX1 BHLHE40 BIN1 BLOC1S3 BLVRB BMP2K C11orf21 C1QTNF4 C1R C2CD5 C5 CALCRL CAMKK1 CAPN2 CASP1 CBL CBX7 CCDC121 CCN3 CCR5 CD180 CD244 CD300A CD300LB CD38 CD44 CD58 CD93 CDC42EP3 CDH23 CDK13 CDK14 CDKN2D CEACAM1 CERK CERKL CETP CFAP161 CFP CHST15 CISH CIT CLCN4 CLDN10 CLDN12 CLEC5A CLIC3 CLSTN1 CLU CNN2 CNN3 CNR2 COL24A1 COL5A1 COPZ2 CORO1B CRAT CREB3L2 CRPPA CRTAP CST7 CTNND1 CTSD CTSS CTSW CTTNBP2NL CUTC CXCR4 CYB561 CYP1A1 CYP26B1 CYP51A1 CYRIA CYTH1 CYTL1 DAG1 DAPK2 DCAF4 DCP2 DCSTAMP DCTN4 DCXR DDB2 DDX60 DDX60L DEAF1 DENND2D DENND6B DERL3 DGKA DHODH DHRS13 DHRS3 DNM1 DNPH1 DOCK10 DOCK5 DOK2 DPYSL2 DSC2 DTX3L DUSP3 DUSP4 DVL3 DYNLT5 EBNA1BP2 EEPD1 EFR3A EHD3 EIF1B EIF4EBP1 ELF4 ELK3 ELN EMP1 ENDOD1 ENG EPDR1 EPHB4 ERAP1 ERGIC1 ERLN ERMP1 ETS2 EVI2A EVI2B F12 F2R FADS3 FAHD2B FAM117A FAM124B FAM20B FAM20C FBP1 FCER1A FER FERMT3 FGR FHL1 FHL2 FIS1 FKBP11 FNIP1 FRAS1 FTH1 FUT7 FZD5 FZD6 FZD7 GADD45B GADD45GIP1 GALM GAPT GATA3 GBP1 GBP3 GBP4 GBP5 GCSAML GEN1 GFUS GIMAP7 GJA4 GLIPR2 GMPR GNG2 GNGT2 GP1BA GP9 GPR132 GPR146 GPR162 GPR68 GPSM2 GPT2 GPX1 GPX7 GSAP GSN GSTCD GUSB H1-0 HACD1 HAPLN3 HEBP1 HEMGN HERC1 HIC1 HIPK2 HIVEP3 HLX HMOX1 HNMT HNRNPLL HOPX HOXA10 HOXA9 HOXB5 HPGD HPGDS HSD17B10 HSD17B8 HSH2D HTT ICAM1 ICAM3 ICOS IFI6 IFIT3 IFITM2 IGSF8 IL12RB1 IL15RA IL18BP IL18R1 IL21R IL2RG IL6R INPPL1 INSIG1 IQCJ-SCHIP1 IRF1 IRF2BP2 IRF5 IRGM ISYNA1 ITGA4 ITGA5 ITGAV ITGAX ITGB1 ITGB7 JAKMIP2 JAML JCHAIN JMJD1C KALRN KANSL3 KATNB1 KIAA0513 KIF3C KIF5C KIF9 KIT KLHDC4 KLHL24 KMO KPTN LACC1 LAIR1 LAMP1 LAMP2 LAT2 LBH LBR LEMD3 LGALS3 LGALS3BP LILRB3 LINGO3 LKAAEAR1 LMNA LPXN LRP5 LTC4S LYRM1 MACROD1 MAGEF1 MAN1A1 MAP6D1 MARK2 MBNL1 MBOAT7 MED13L METTL26 MFAP4 MFSD2A MGLL MICALL1 MILR1 MIS18BP1 MKI67 MLC1 MMP28 MOAP1 MPP3 MPZL2 MRPL23 MSN MVP MYADM MYC MYL11 MYORG MZB1 NAALADL1 NAXE NCOA7 NECTIN1 NECTIN2 NEDD4 NF1 NFAM1 NFIB NHERF1 NHLRC2 NHSL2 NIN NINJ2 NMB NME2 NME3 NME4 NMUR1 NOG NOP53 NPDC1 NPEPPS NPM3 NPTX1 NPW NQO1 NR2C2 NRIP3 NUB1 NUDT8 OGG1 ORAI3 OSM OTULINL P2RX7 PADI4 PALLD PAQR5 PARP10 PARP14 PARP16 PBX1 PCBD1 PCK2 PCTP PDCD2L PDE7A PDLIM2 PDS5A PEMT PGAP4 PGPEP1 PHACTR2 PIK3CD PIK3CG PIK3R3 PIP5K1C PITPNM1 PKN1 PLAAT4 PLAUR PLCG2 PLCL2 PLD4 PLEK PLEKHH3 PLEKHO1 PLP2 PLXNA1 PLXNB2 PLXND1 PMF1 PORCN PPM1M PRF1 PRR7 PRSS2 PRSS23 PRXL2B PSEN2 PSMB10 PSME2 PSTPIP1 PTGER4 PTGS2 PTMS PTP4A3 PTPRS PYCR3 QPCTL QPRT RAB27B RAB31 RAB37 RABEPK RAD51AP1 RAP1B RAPGEF1 RASGEF1A RASGRP2 RASSF7 RBAK RBL1 RCBTB2 RCN3 REL REN RFX2 RHEX RHOBTB3 RHOF RHPN1 RIGI RNASEL RNF122 RRM2B RRP9 RSAD2 RTN2 RTP4 RUBCN RUNX3 RUSC2 S100A10 S100A4 S100A9 S100B S1PR4 SAMD9 SAMD9L SAT1 SATB1 SAXO6 SCD SCN1B SCUBE1 SDK2 SELL SELPLG SEMA4A SEMA6B SERPINB1 SERPING1 SERTAD2 SESTD1 SFXN3 SH2D3A SH2D3C SH3BP5 SH3RF3 SH3TC1 SIAH3 SIGIRR SIGLEC10 SIGLEC6 SIGMAR1 SIPA1 SKAP2 SLC12A4 SLC17A9 SLC24A1 SLC25A24 SLC25A35 SLC27A5 SLC2A5 SLC2A8 SLC37A1 SLC38A12 SLC38A5 SLC39A4 SLC40A1 SLC43A1 SLC44A1 SLC6A6 SLCO4A1 SMAD3 SMIM24 SMIM3 SMOX SNORC SNRK SNTB1 SNX20 SNX8 SOCS1 SOCS3 SOCS4 SORD SOX4 SPECC1 SPINK2 SPNS3 SPRY1 SREBF1 STEAP3 STK10 STUB1 STX10 STX2 SUOX SUSD1 SV2A SYNE3 SYNGR1 SYNJ2 SYT2 SYTL1 TAPBP TAPBPL TBC1D2 TBCEL TBK1 TBL1XR1 TCEAL3 TENT5C TFEC TFPI TGM5 THBD THBS1 TIMM13 TIMP3 TLE3 TLR3 TM4SF1 TMC6 TMEM131 TMEM134 TMEM141 TMEM147 TMEM200A TMEM229B TMEM243 TMEM273 TMEM41B TMEM52 TMT1A TNFAIP2 TNFRSF10A TNFRSF12A TNFRSF14 TNFSF13 TNFSF8 TNK2 TNS3 TOP2A TOX TRAF3IP3 TRAP1 TRAPPC6B TREML2 TRIB1 TRIM16 TRIM47 TRIP6 TRMT1 TRPV2 TSC22D3 TSGA10 TSNARE1 TSPAN32 TSPO TTC24 TTC28 TTYH3 TYRO3 UBA7 UBASH3B UBE2J1 ULK3 UPP1 UQCR10 UTRN VAT1 VEGFA VEZF1 VIM VSIR VWCE WDR74 WIPF1 XAF1 XYLT1 ZAP70 ZDHHC16 ZDHHC23 ZDHHC24 ZFP91 ZMAT5 ZNF100 ZNF175 ZNF230 ZNF239 ZNF469 ZNF516 ZNF518A ZNF581 ZNF595 ZNF768
Column: 41556_2025_1639_MOESM10_ESM.xlsx-DEGs_healthy_at-RA_vs_Ctrl_HSPC-Gene

Genes (196): ABCA1 ABCB1 ABCC1 ACSL3 ADD3 ADK ALOX12 ANAPC11 APLP2 APOL3 ARHGAP30 ASB1 ASB2 ASPSCR1 ASS1 ATP2B4 AVP B3GNT8 BCL11A BIN1 C11orf21 C12orf57 CD244 CD300A CD300LB CD38 CD58 CD93 CFP CISH CLIC3 CLU CNKSR3 CNN2 CNN3 COMMD5 CORO1B CSRP2 CTSA CYB561 CYBA CYP1A1 DCTN4 DENND6B DNAJC4 DNMT3B DOK2 DUSP10 DUSP3 DUSP4 EIF1B EMP1 ENDOD1 ENG EPDR1 ERGIC1 ERLN ETS2 EVI2B EXOSC4 FAM117A FAM124B FERMT3 FGR FUT7 GALM GBP4 GCSAML GNA12 GPR132 GPR68 GPT2 GPX1 HACD1 HAPLN3 HEMGN HIC1 HLA-C HMGA2 HNRNPLL HOPX HOXA9 HPGDS ICAM1 ICOS IFI35 IFI6 IL12RB1 IL15RA IL18R1 IRF1 ITGA4 ITGA5 ITGB7 JAML KCNK6 KIAA0513 LACC1 LAIR1 LAT2 LBR LGALS3BP LKAAEAR1 LMNA MAGEF1 MAN1A1 ME1 MPZL2 MSN MYADM NECTIN2 NHERF1 NMUR1 NPW NUDT18 OSBPL3 OSM PALLD PCBP3 PGD PGPEP1 PIK3CG PLAAT4 PLAU PLEK PLXNB2 PRKAG2 PROM1 PRSS2 PRSS23 PSMB10 PSMB8 PSME2 PTP4A3 PYCARD QPRT RAB27B RAB31 RAB37 RASGEF1A RASGRP2 REN RHPN1 RIPOR2 RNASEK RSAD2 RTP4 RXFP1 SATB1 SCUBE1 SEL1L3 SELL SEMA4A SFXN3 SIAH3 SIGIRR SIPA1 SLC16A14 SLC2A5 SLCO4A1 SMAD3 SMIM24 SMIM3 SMOX SPECC1 SPNS3 SREBF1 STK10 STOM TAPBPL TENT5C TGM5 TIMP3 TNFRSF1A TNFSF13 TOX TPRA1 TREML2 TRIM47 TRIP6 TSC22D3 TUBA4A TYRO3 UBA7 UBASH3B UBE2L6 UPP1 VAT1 VSIR WWTR1 XYLT1 ZAP70 ZCCHC24 ZDHHC23 ZNF239 ZNF768
Column: 41556_2025_1639_MOESM10_ESM.xlsx-DEGs_MI_at-RA_vs_MI_Ctrl_HSPCs-Gene

Genes (94): ABCA1 ABI3 ADAP1 AFDN AGPAT3 ALOX12 ARL8A ARMC5 ASB2 ATG16L2 ATP2B4 B4GALT6 BACE2 BHLHE40 CALCRL CAMKK1 CD300A CD38 CD44 CD93 CDK13 CDKN2D CHST15 CLSTN1 CPNE2 CYP26B1 DPEP2 EHD3 EID2 F2R FAM117A GBP1 GUSB HES1 HIC1 HIPK2 HIVEP3 HLX HNRNPLL IRF1 IRF2BP2 ITGB7 KLHL24 LAIR1 LAMP1 LEMD2 LEMD3 LGALS3BP LMNB2 LPCAT1 MGAT4B MKNK2 MLXIP MXD4 MYADM NCOA7 NRIP3 P3H3 PALLD PAQR4 PARP14 PBX1 PLEKHO1 PLXNA1 RAB31 RAI1 REC8 RENBP RTP4 RUNX3 SAT1 SATB1 SGSM2 SIK3 SLC44A1 SOCS3 SORT1 SPRY1 SSBP4 ST3GAL2 TBKBP1 TFEB TRAF3IP3 TRAPPC10 TRIB1 TTYH3 TUBA4A UPP1 VAMP5 VAT1 VSIR ZMIZ1 ZNF579 ZNF595
Column: 41556_2025_1639_MOESM10_ESM.xlsx-Common_mouse-human_RA-Common_UP_DEG_mouse_and_human_4-oxo-RA

Genes (31): ADGRG1 AK4 ARID5B CCN3 CLU DENND2D ELN ERGIC1 ERLN FUT7 GATA3 GPT2 HEMGN HGF HOXA9 HPGDS IL6R LMNA MTURN RAB27B RIPOR2 RSAD2 SELL SEMA4A SH3BP5 SLCO4A1 SNX20 SPNS3 SYNGR1 TREML2 TRIP6
Column: 41556_2025_1639_MOESM10_ESM.xlsx-Common_mouse-human_RA-Common_DOWN_DEG_mouse_and_human_4-oxo-RA

Genes (76): ABCA1 ABI3 APOBEC3F APOBEC3G ASB2 ATP2B4 B3GNT8 BHLHE40 CALCRL CAMKK1 CASP1 CD300A CD38 CD44 CD93 CDKN2D CHST15 CTSS CYP26B1 DHRS3 DOCK10 EHD3 ELK3 ENDOD1 F2R FAM117A FNIP1 GBP1 GNGT2 GPSM2 GUSB HERC1 HIC1 HIVEP3 HLX HNRNPLL HOXB5 IRF1 IRF2BP2 ITGAV ITGB7 JMJD1C KIT KLHL24 LEMD3 MSN NCOA7 NPEPPS PARP14 PBX1 PDE7A PLEKHO1 RAB31 RAD51AP1 RBL1 REL RNASEL RUNX3 SAT1 SATB1 SCD SERPINB1 SOCS3 SPRY1 SUSD1 TLE3 TOP2A TRAF3IP3 TRAPPC6B TRIB1 UBE2J1 UPP1 VAT1 VSIR XAF1 ZNF595
Column: 41556_2025_1639_MOESM10_ESM.xlsx-Common_mouse-human_RA-Common_UP_DEG_mouse_and_human_at-RA

Genes (52): ADGRG1 AK4 ARID5B BAHCC1 CAPN2 CCN3 CLU CUTC CYP51A1 DEAF1 DENND2D DHODH DHRS13 DNPH1 ELN ERGIC1 ERLN FHL1 FUT7 GPT2 GSN HEMGN HOXA9 HPGDS IL21R IRF5 LAT2 LGALS3 LMNA MACROD1 P2RX7 PADI4 PAQR5 RAB27B RASSF7 RRP9 RSAD2 SELL SFXN3 SIGMAR1 SLC17A9 SLC43A1 SPNS3 SYNGR1 SYTL1 TMEM273 TNFRSF12A TRAP1 TREML2 TRIM47 TRPV2 ZDHHC16
Column: 41556_2025_1639_MOESM10_ESM.xlsx-Common_mouse-human_RA-Common_DOWN_DEG_mouse_and_human_at-RA

Genes (7): FUT1 MPP1 MPP2 MPP3 MPP4 MSC QPCT
Column: 41556_2025_1639_MOESM13_ESM.xlsx-3o-qPCR

Paper: PMC11991920 (part 2 of 2)
